Paper: PMC9599694
Source: Rummagene, which extracts columns of genes from supplementary tables. Genes are given as human symbols even where the study used another organism, and not in the table's order.

Column: brainsci-12-01274.nxml--Unnamed_0
Caption: Patients’ demographic and clinical information is detailed in **Table 1**  Patients’ demographic and clinical informationLHp1p2p3p4p5p6p7p8p9p10RH
Genes (4): EXOSC8 EXOSC10 EXOSC9 EXOSC2
